Gene lists read by software from the paper's tables and supplementary files (Rummagene). Names were converted to human gene symbols, whatever the organism studied; row order is not kept.

Genes (7): C9, C3, C7, C2, C6, C5, C4A
Column: 41598_2024_Article_74643.nxml-Table_5-ID

Paper: PMC11473815
